Paper: PMC10242993
Source: Rummagene, which extracts columns of genes from supplementary tables. Genes are given as human symbols even where the study used another organism, and not in the table's order.

Column: 12920_2023_Article_1535.pdf-3-TF
Genes (5): CREB3L1, EGR1, EGR2, EGR3, WT1

Column: 12920_2023_Article_1535.nxml--TF
Caption: fibroblasts were significantly higher than that in males (Fig. 3D and E, Supplementary Fig. **2**)  Transcription regulators for ECM genesEGR1EGR2EGR3CREB3L1WT1TWIST1EBF1GLI2TCF21FOXF1
Genes (10): CREB3L1, EBF1, EGR1, EGR2, EGR3, FOXF1, GLI2, TCF21, TWIST1, WT1
